Paper: PMC11574094
Source: Rummagene, which extracts columns of genes from supplementary tables. Genes are given as human symbols even where the study used another organism, and not in the table's order.

Column: 41598_2024_Article_79560.nxml-Table_1-Unnamed_2
Genes (6): C2, C3, C5, C6, C7, C9

Column: 41598_2024_Article_79560.nxml-Table_3-Sample_1; 41598_2024_Article_79560.nxml-Table_5-Sample; 41598_2024_Article_79560.nxml-Table_6-Sample
Genes (8): C12orf57, C2, C3, C4A, C5, C6, C7, C9
